Paper: PMC11389534
Gene lists read by software from the paper's tables and supplementary files (Rummagene). Names were converted to human gene symbols, whatever the organism studied; row order is not kept.

Column: CTM2-14-e70019.nxml-TABLE_1-Substrates
Genes (15): STING1 TP53 PLAC8 PARP1 DDRGK1 CD274 MRE11 CYB5R3 RPN1 MAVS SLC7A11 P4HB RPL10 PAXIP1 RPL26
